Gene lists read by software from the paper's tables and supplementary files (Rummagene). Names were converted to human gene symbols, whatever the organism studied; row order is not kept.

Genes (6): SMAD2, SMAD3, TGFB1, TWIST1, ZEB1, ZEB2
Column: crt-2020-1208.nxml--Gene_Id
Caption: 2, and SMAD3 [SMAD family member 3] were down-regulated in KCNQ1OT1 knockdown H446DDP cells (**Table 2**)  Changes in gene expression after knockdown of KCNQ1OT1E-CADTWIST1ZEB1ZEB2N-CADTGFB1SMAD2SMAD3

Paper: PMC8524015
